Paper: PMC12497545
Gene lists read by software from the paper's tables and supplementary files (Rummagene). Names were converted to human gene symbols, whatever the organism studied; row order is not kept.

Column: OS-17-2960-s001.docx-0-FTH-1
Genes (5): ACAN ADAMTS5 GPX4 COL2A1 MMP3
